Gene lists read by software from the paper's tables and supplementary files (Rummagene). Names were converted to human gene symbols, whatever the organism studied; row order is not kept.

Genes (5): DLG4 GNB3 SCIN SYNPO TARDBP
Column: 40478_2022_1455_MOESM4_ESM.xlsx-Supplementary_Table_2-Primary_antibody
Caption: 10 µg of sample was prepared with **4**  Additional file 4. Supplementary Table 2, primary antibody information

Paper: PMC9618182
